Paper: PMC13571314
Source: Rummagene, which extracts columns of genes from supplementary tables. Genes are given as human symbols even where the study used another organism, and not in the table's order.

Column: mmc3.docx-4-Symbol
Genes (10): BCL2A1, BMERB1, BRINP2, CHI3L2, H3C12, LARP6, NAGS, NBEAL2, SQOR, STX1A
